Paper: PMC8060647 (part 2 of 2)
Gene lists read by software from the paper's tables and supplementary files (Rummagene). Names were converted to human gene symbols, whatever the organism studied; row order is not kept.

Column: table4.xlsx-OMIM-Symbol
Caption: Click here for additional data file
Genes (141): PNPLA2, PRKAG2, NOTCH1, HARS1, JPH1, SFRP4, MFN2, ATP2C1, DNAJC6, CX3CR1, ELOVL4, CRB2, NEFL, NOS3, TNNI3K, GBA1, PHOX2B, ECE1, MTHFR, PDZD7, NCF1, DBT, ZAP70, IRS1, CALHM1, PRKN, INAVA, GYG1, ABCB1, PGAM2, DZIP1L, PKHD1, ACTA2, HFE, GIGYF2, PDE11A, NDRG1, SNCA, PHYH, PLEKHG5, PMP2, LIPA, GATA4, SAG, PROM1, HEXB, ABCB4, CTLA4, BCKDHB, IL23R, IRGM, SP110, DHTKD1, EGR2, CHCHD2, GNB4, TLR5, GARS1, SAR1B, NCF2, PSAP, SQSTM1, ECM1, HLA-DPB1, PPM1K, FIG4, ABCG8, SEC63, PINK1, PON1, GLE1, DNAJB11, SLC25A16, CD36, RET, HTRA2, RHCE, POGLUT1, MME, SBF2, SMPD1, IRF5, SLURP1, GBE1, ABCA1, HOXD10, PLAU, FARSB, PDCD1, KIF1B, PARK7, UCHL1, TNFRSF11B, SURF1, CAV3, MPZ, TRIM2, EIF4G1, MUC1, HLA-DQA1, HSPB1, NOTCH2NLC, ENPP1, LMNA, VCP, ADAM17, ATG16L1, ADH1C, GDAP1, ZNF687, HNRNPA2B1, LDHA, LPA, TBP, ATP1A1, IL10, SH3TC2, COPA, AGL, FOXD3, PDE8B, ARPC1B, SLC17A5, PSEN2, EGFR, TG, RAB7A, APC, HLA-DQB1, IL6, BMPR2, LRSAM1, HTT, DHX16, PON2, YARS1, MPV17, ZFAT, ABCA4, GDNF, PKD2

Column: table4.xlsx-CTD-Symbol
Caption: Click here for additional data file
Genes (105): SLC30A10, MAOB, NQO1, HTRA2, CYP2E1, GAK, PRKN, CYP2D6, RPL14, SLC2A14, ADH1C, GDNF, GLUD2, VPS35, DDIT4, TRPM7, TMEM230, TRPM2, BAG5, DNM1L, PINK1, INS, IGF2R, DEFA4, MAPT, SOD2, AIF1, LRRK2, HBG1, BST1, TH, DRD2, NOS1, MAP3K5, ATP13A2, RPL23A, DDC, MAG, SNCAIP, PARK7, SOD1, TCL1B, ENO2, TBP, PLA2G6, DRAXIN, ABCB1, RPL6, HLA-DRA, RPS8, VPS13C, TALDO1, UCHL1, SLC18A2, ATXN2, HFE, SYNJ1, INSR, KCNJ4, DNAJC6, ADARB2, SNCA, UPP1, TNF, NCAPG2, NGF, IGF2, DRD1, HGF, COL19A1, SLC6A3, GFAP, PPARGC1A, FGB, SERPINA4, CHCHD2, EIF4G1, HLA-DRB5, RAB39B, FBP1, GSTM1, NECTIN2, BDNF, GSTA4, MAP2, HSPA1A, MTHFR, MTA1, GIGYF2, CP, IGF1R, CEACAM6, GPX1, NR4A2, EDN1, CNTNAP2, POR, HMOX1, GBA1, MAOA, FCER2, IL6, GSTP1, FMC1, HSPA9

Column: table4.xlsx-DisGeNET-Symbol
Caption: Click here for additional data file
Genes (336): PON1, GRN, ATG7, FGF20, YWHAE, WNT3, NOS2, ENO2, VPS35, ZNF646, SREBF1, ADH7, DBN1, TPTE2, WBP1L, MCF2L, KCNIP4, ZNF165, BAP1, HSF1, SLC30A10, DNM1L, MAP2, LRRK2, NUCKS1, HBG1, RET, MT-ND3, RPL23A, NFE2L2, DRD1, RAB29, GSTP1, HLA-DRB1, GRM5, HCN3, GPX1, RAB39B, SOD2, LRP2, IP6K2, LOC107987479, DCUN1D1, TBC1D5, TMPRSS9, FMR1, REM1, HMOX1, SLC50A1, RIT2, ADORA2A, MAOB, GCG, ADAMTSL1, GRIN2B, CYP2D6, FBP1, BST1, KLHDC1, MDGA2, DBH, CBLL2, TNF, PENK, DLG2, ITGA8, SLC45A3, SNCA, MX2, INS, PAFAH1B1, BIN3, AKT1, AIMP2, HPGDS, MAP3K5, SLCO6A1, TLR4, MAP4K4, ESR1, DGKQ, LMNA, BAG5, PIK3CD, SOD1, ALDH2, ZP3, IGF1R, INPP5F, PIK3CB, BCHE, CNKSR3, GPNMB, GCH1, DRD3, HIP1R, GRK6, CDH8, GSTK1, CAB39L, SYNM, SPPL2C, SF3B1, CTIF, TBC1D9, PAM, FYN, HLA-DRB5, SIRT1, CCDC62, TH, ITIH1, FAM47E, APOE, NGF, MPHOSPH6, CA8, ARPC3, MMRN1, ATXN3, CRK, GSTA4, BORCS7, POLG, LINGO1, SPTSSB, ATXN2, DDIT4, PTEN, NR4A2, PTGS2, GPR37, COL19A1, GAK, CTNNA3, GIGYF2, PINK1, GSTM1, TP53, PPARGC1A, TPO, INSR, ALDH1A1, GAPDH, NEFL, LHFPL2, SMUG1, KCNJ4, FRY, CASP3, HTRA2, OPTN, HTT, LEP, TRPM2, MUL1, ASXL1, CP, SLC18A2, RNF19A, LAMP3, NLRP3, DLG1, RRN3, FASLG, MAG, TET2, GRK2, IL10, MAPK14, HSPA1A, PIK3CA, GDF5, ATP13A2, TREM2, LAMC2, MANF, COL5A2, MAPK1, CYP17A1, NECTIN2, HFE, NRTN, IGF2, IGF1, DDC, TFAM, TARDBP, SH3GL2, GDNF, SYT17, EEF1A2, CHM, HSPA4, TMEM229B, BCKDK, SMPD1, CIT, SNCB, CNTNAP2, APP, CEACAM6, THY1, COL13A1, RPS8, AIF1, RREB1, ACHE, AGAP1, BRINP1, GSTT1, RAI1, PRSS53, PLA2G6, POLDIP2, FBXO7, MTHFR, VDR, PIP4P2, IL1B, SLC2A13, NSF, PDSS2, TNK2, EDN1, GBA1, CNNM2, PREP, PTN, IL6, ADARB2, SPR, TWNK, SQSTM1, COX10, MTOR, ABCB1, ITPKB, CSF2, CHCHD2, HSPD1, TCL1B, LINC02210-CRHR1, CCDC82, RABEP2, TMEM230, PRKN, UCHL1, VEGFA, CRP, GFAP, ADCY5, CRHR1, MAPT, CDK5, HSPA8, IGF2R, MPZ, ACE, MAOA, GABPA, FAM47E-STBD1, STH, MCIDAS, CYP2E1, SCN2A, SIPA1L2, PIK3CG, DRAXIN, SYT11, PLPPR1, PM20D1, CCL2, GRK3, IL1A, NDUFAF2, NAT2, HSPA9, KANSL1, STK39, NQO1, RPL6, TMC3, GRAP2, SLC6A3, DRD2, VPS13C, TPM1, CDNF, DLG4, NCAPG2, FEZ1, NOS1, SNCAIP, SLC2A14, HTR1A, HLA-DRA, UNC13C, GRK5, PPP1R9B, MCCC1, PRNP, BDNF, PLEKHM1, CNTN1, EIF4G1, GLP1R, GSK3B, SNCG, COMT, SIRT2, C9orf72, ABL1, FGB, GPR65, PITX3, LY6E, CTSD, FCER2, TCEANC2, PARK7, GJC2, CTSB, BCL2, DNAJC1, RPL14, CCN2, SLC41A1, TYW1B, TMEM175, HGF, GBF1, TALDO1, IGFALS, MTA1, AHSA1

Column: table4.xlsx-DrugBank-Symbol
Caption: Click here for additional data file
Genes (95): POU2F2, CHRM3, SLCO1B1, COMT, UGT2B15, HTR2C, HTR3A, HTR1A, ADRA2A, CYP3A4, SULT1A2, DRD5, SLC7A8, UGT1A8, UGT1A4, HTR1E, SULT1A1, SLCO1B3, PAH, CYP2C18, UGT1A6, UGT1A9, ORM1, ABCG2, ADRA2B, CYP3A43, UGT2B7, SLC15A1, CYP2B6, DRD2, CYP2C8, SULT1B1, ALB, ADRA1B, DRD1, CYP1A2, SLCO3A1, CHRM4, SLC22A6, BCL2, ADRB3, UGT1A3, UGT1A1, HTR6, CYP2A6, SLC22A2, ADRB2, SLC16A10, ABCB1, SLC47A1, DDC, HTR2B, CHRM2, ADORA1, UGT2B4, ADRB1, UGT1A10, SULT1A4, HTR7, CHRNA4, CYP1A1, ADRA1A, ORM2, CYP2D6, CYP3A5, CHRNA3, MAOA, CHRM1, HTR2A, SLC18A2, ADORA2A, SULT1E1, CYP2C9, HTR1D, UGT1A7, HTR1B, HRH1, MAOB, CHRNA7, CYP2E1, SLC6A2, BCHE, DRD3, CYP2C19, SLC47A2, SLC22A1, CHRM5, DRD4, CYP3A7, SLC7A5, SULT1A3, ADRA1D, SLC22A3, ADRA2C, GRIN3A

Column: table4.xlsx-TTD-Symbol
Caption: Click here for additional data file
Genes (71): ADRB3, ADORA1, LRRK2, DRD2, HTR2A, SRC, CHRNA4, ADORA2A, GCH1, ACACB, MAOA, TRH, CHRM5, GRIA3, MAOB, ADORA2B, HTR6, HTR1B, NGFR, PSEN1, DRD4, FYN, ACHE, SLC6A4, HTR7, AKT1, SIGMAR1, HTR1A, PDE4D, GRIN2B, APCS, CHRM2, PTGS2, APH1A, TAAR1, CHRNB2, GRIA1, GRIA2, PDE4B, RAF1, PTGS1, PDE4A, COMT, GRM5, SNCA, NCSTN, HTR4, LCK, PSENEN, GSK3B, GLUL, UGCG, FKBP1A, HRH1, CHRM1, VAMP1, MT-ND3, BRAF, DRD3, HTR2C, GRIA4, GABRG3, DDC, SLC6A3, TH, PREP, VAMP2, MPO, CHRNA7, DRD1, APH1B

Column: table4.xlsx-PharmGKB-Symbol
Caption: Click here for additional data file
Genes (65): PYGM, NF1, PKD1L3, SH2D1A, EPM2A, GNS, F9, NDP, BCKDHB, ASPA, SLC2A4RG, BCKDHA, G6PC1, ZNF687, PACRGL, TGFB1, HEXA, PRKN, GLRA1, LIPA, ABCA1, PKD1L2, CLCN5, PKD1, ABCA4, ATP7B, NPC2, CCDC180, NPC1, PLP1, GALC, PHYH, PKDREJ, PKD2L1, GBE1, GAA, MRE11, PKD2L2, NCF2, ZNF746, PEX7, PARK7, PKD2, JCAD, AR, PRNP, TNFRSF11B, CLCN1, PSAP, PKD1L1, CUL9, PYGL, SLC25A16, ABCG8, BEST1, PKHD1L1, PKHD1, NCF1, AGL, CTSB, PSEN2, GATD1, NAGLU, PACRG, SLC6A19

Column: table5.xlsx-Sheet1-Name
Caption: Click here for additional data file
Genes (150): ERBB3, RB1, MMP9, NCF1, ADRB1, CDK4, PTGS2, HTR1A, SLC6A2, PYGM, DRD4, SLC18A2, NFE2L2, CD40LG, SCN5A, JUN, KCNH2, IFNG, FOS, CYP1A1, CAT, PPP3CA, IL1B, APP, DRD5, CHEK1, MAOA, NR1H4, IL6R, HSPA5, MET, BAX, DRD1, MPO, ACHE, NGF, OPRM1, CDKN1A, NOS3, RELA, HSPB1, TYR, VCAM1, LPL, KDR, ODC1, SPP1, CHRM3, HSF1, CASP3, MMP3, COL3A1, CYP27A1, EDN1, ESR2, CCND1, ERBB2, VEGFA, AHR, ABCG2, MAPK1, NQO1, PRSS1, DRD2, PPARA, TP53, CHRM5, CYP1B1, GABRG3, COL1A1, CALB1, MDM2, BCL2, ADRA1A, ICAM1, F9, MAPK8, CCL2, F2, EGF, NFKBIA, AHSA1, AR, STAT3, ADRA1B, ADH1C, NQO2, AKT1, ALOX5, MYC, THBD, CASP9, ADRA2A, MAPK14, CHRM1, HTR3A, ECE1, SLC6A4, PLAU, NFKB1, VDR, MAP2, ADRA2C, IL4, SLC6A3, CHRM4, CTSD, CXCL8, DRD3, GSK3B, CHRM2, SERPINE1, PON1, MMP1, PTGS1, SOD1, TF, IGF2, ADRA1D, PPARG, GSTP1, MMP2, HIF1A, BCL2L1, PDE10A, PML, MAOB, STAT1, PARP1, ATP1A1, GSTM1, CASP8, CHUK, IKBKB, HMOX1, SULT1E1, CAV1, ABCA1, NOS2, EGFR, CDK1, GJA1, GABRA1, ADRA2B, RAF1, IL1A, ESR1, ADRB2, CYP3A4, CYP1A2

Column: table3.xlsx-Sheet1-Symbol
Caption: Click here for additional data file
Genes (284): ADRB2, PSMD3, LTA4H, IFNG, NFE2L2, CTRB1, CXCL10, CHEK1, GSK3B, CHUK, HAS2, NPR2, GC, CHRM5, RXRA, EGF, TOP1, VEGFA, GABRA1, KDR, PPARG, PTGER3, ATP1A1, CAV1, ELK1, TOP2A, NR3C1, ERBB3, DIO1, ABCG2, PPP3CA, ECE1, E2F2, DUOX2, MMP3, CTSD, E2F1, PTGS2, BGLAP, MAPK14, ITGB3, PTGER4, IGFBP3, CASP7, TYR, MAPK8, MDK, SLPI, KANK2, VDR, KL, RB1, CDK1, ALOX5, NR1I3, IGF2, TF, ADCY2, MAP2, NCOA1, DRD1, PTGER2, OPRD1, PCOLCE, HSPB1, SLC2A4, MAOA, MMP9, IRX5, SLC6A2, AKT1, PRSS1, ADRA1B, EDNRA, SLC6A4, GFI1, GSTP1, MYC, CYP1A1, GABRE, NCOA2, COL1A1, PPP2CA, STAT3, NUF2, CD14, HSPA5, THBD, F7, MAPK1, BIRC5, CAMKMT, NQO1, PARP4, CDK2, OPRK1, SOD1, SLC18A2, BAX, CYP1A2, ADRA2B, F2, VCAM1, ICAM1, ADRB1, PRKCB, BCL2L1, PLAU, CCNB1, AHR, CDKN1A, DRD2, IL6R, NFKBIA, FOS, CHEK2, HK2, HSP90AB1, WNT4, PARP1, BACE2, HTR3A, CES1, GSTM2, CYP1B1, PROC, PTGES, MED1, SLC6A3, PROS1, PTGS1, CXCL11, CHRM3, NGF, CYP11B2, CHRM1, MMP1, ESR1, DPP4, PCNA, NR1H4, CASP3, OPRM1, SELE, BCL2, RELA, IL4, CASP8, PRKCA, DGKA, CXCL2, CD300A, RAF1, IL2RA, MDM2, GABRG3, CCL2, NOS2, ADRA1A, CALCR, PLAT, CXCL8, TRIM24, PPARD, PPARA, AR, NPR1, CYP27B1, AHSA1, CCND1, HTR1A, APOC2, ABCA1, CDK4, SNAI2, SCN5A, COL3A1, CA2, IL10RA, LANCL2, PDE10A, RUNX1T1, ACACA, RXRB, MMP2, PRKCD, GPBAR1, HMOX1, RASA1, ERBB2, TCF3, NPM1, PPP2CB, AKR1C3, CHRM4, NQO2, VKORC1L1, CHRNA2, EDN1, MCL1, PGR, CYP24A1, APP, EIF6, ACP3, S100G, RASSF1, SERPINE1, SNW1, DRD3, DRD4, AKR1B1, CAT, NPR3, JUN, CD40LG, HIF1A, LPL, ADRA2C, FASN, PML, CHGA, GSTM1, CHRM2, CCNA2, STAT1, TP53, RUNX2, ADRA2A, DPEP1, SEC14L4, FGF23, SULT1E1, HSF1, B4GALT1, ADRA1D, ACHE, CLDN4, CYP3A4, F9, LBP, NFKB1, SNAI1, INSRR, XIAP, IRF1, MET, F3, SEC14L2, EGFR, CASP9, FDPS, CYP11B1, POR, NPEPPS, MAOB, ODC1, F10, KIF14, CYP2R1, GGCX, SPP1, IKBKB, DCAF5, SEC14L3, NCF1, PYGM, IL1A, ESR2, NR3C2, MPO, CALB1, CYP27A1, PROZ, TNFAIP6, DRD5, IL1B, KCNH2, VKORC1, NR1I2, PON1, GJA1, ADH1C, NOS3

Column: table6.xlsx-Sheet1-name
Caption: Click here for additional data file
Genes (23): MAPK14, ESR1, EGFR, IL1B, CXCL8, MMP9, STAT3, EGF, MAPK1, MMP2, VEGFA, MYC, AKT1, PTGS2, MAPK8, CASP3, CCL2, TP53, FOS, IL4, EDN1, JUN, CCND1
